Source: Rummagene, which extracts columns of genes from supplementary tables. Genes are given as human symbols even where the study used another organism, and not in the table's order.

Genes (35): ACMSD, ADGRA3, BCAS3, BLZF1, CACNA1A, CACNA1D, COX11, CYP20A1, DAB2, DLX6, FBXO24, FBXO31, FGFR1, GAS7, HEY2, HOXC12, JRK, KCNIP2, KIAA0586, KIF13B, MED21, MGRN1, MICA, MSC, RAC3, SBNO1, SFT2D1, SHCBP1L, SIGLEC9, TMEM150A, TMEM88, TMEM91, TNFSF9, UBE3B, ZDHHC12
Column: ACEL-25-e70812-s002.xlsx-ST6_scGWAS-Unnamed_1

Genes (8): AKR1B10, APEH, BLZF1, FAM50B, HES6, MRTO4, TMEM74, ZMAT3
Column: ACEL-25-e70812-s002.xlsx-ST7_scGWAS_macrophages_subtypes-Unnamed_1

Paper: PMC13743511
